Paper: PMC12627779
Gene lists read by software from the paper's tables and supplementary files (Rummagene). Names were converted to human gene symbols, whatever the organism studied; row order is not kept.

Column: 43856_2025_1186_MOESM4_ESM.xlsx-Fig3-Gene
Genes (30): CMA1, KRT14, CD19, MS4A2, LYZ, CD79A, COL1A1, KRT7, CLDN5, CD3D, C1R, CD3E, RAMP2, COL1A2, TYROBP, MZB1, KRT19, CPA3, MYH11, MS4A1, TPSAB1, CD79B, CD68, DCN, TPSB2, EPCAM, KRT18, RGS5, CD2, FLT1

Column: 43856_2025_1186_MOESM4_ESM.xlsx-Fig4D-Gene
Genes (48): NKG7, CTLA4, RORC, CD4, KLRD1, NCR1, GZMH, GNLY, FCGR3A, ANKRD28, IKZF2, PRF1, CCR7, IL2RA, ZNF683, KLRC1, GZMA, KLRB1, CD40LG, SELL, IL4I1, MKI67, XCL2, GZMB, SLC4A10, TIGIT, TCF7, XCL1, IL7R, BTLA, TYROBP, CCR6, HAVCR2, FOXP3, CD3D, CD8A, IFNG, NCAM1, FGFBP2, KLRF1, LAG3, CX3CR1, ANXA1, CD69, PDCD1, TOP2A, LEF1, GZMK

Column: 43856_2025_1186_MOESM4_ESM.xlsx-Fig4E-Gene
Genes (12): FCER2, TCL1A, XBP1, MS4A1, CD28, HLA-A, IL4R, PRDM1, MZB1, SDC1, CD27, CD19

Column: 43856_2025_1186_MOESM4_ESM.xlsx-Fig4F-Gene
Genes (26): S100A9, CD14, FCGR3A, BATF3, TOP2A, MKI67, LILRA4, MARCO, S100A12, EREG, LAMP3, CD1C, CD163, CDKN1C, XCR1, IL3RA, S100A8, CFP, CDK1, GZMB, CD68, MTSS1, VCAN, CCR7, TCF7L2, CLEC9A
